Paper: PMC7442787
Source: Rummagene, which extracts columns of genes from supplementary tables. Genes are given as human symbols even where the study used another organism, and not in the table's order.

Column: 41419_2020_Article_2843.nxml--Unnamed_0
Caption: in the SHH MB (Supplementary Fig. S6A, B). In addition, as shown in Table **1**  GSE37382 dataset (n = 285) correlations between PPP4R2/PPP4C, GLI1/PTCH1, and medulloblastoma biomarkersGLI1Correlation coefficientP valuePTCH1DKK1SFRP1NPR3KCNA1PPP4R2PPP4C
Genes (9): DKK1, GLI1, KCNA1, NPR3, OCA2, PPP4C, PPP4R2, PTCH1, SFRP1
